Paper: PMC10859616
Source: Rummagene, which extracts columns of genes from supplementary tables. Genes are given as human symbols even where the study used another organism, and not in the table's order.

Column: CAS-115-575-s005.pdf-0-CDKN2A
Genes (36): RAC1, MAPK1, NTRK1, CDK6, RICTOR, DDR2, CARD11, MET, MCL1, KIT, JUN, KDR, RB1, CCND2, PIK3CA, CCND1, SMO, FLI1, CDKN2B, SMARCB1, PTEN, TET2, KMT2D, FGFR1, CCND3, JAK2, KRAS, PDGFRA, GATA3, ATRX, BRAF, NF1, CCNE1, MYC, TERT, ERBB2
